Gene lists read by software from the paper's tables and supplementary files (Rummagene). Names were converted to human gene symbols, whatever the organism studied; row order is not kept.

Genes (1336): AAK1, ABAT, ABCA5, ABCA8, ABCC5, ABCC9, ABCD3, ABHD18, ABHD5, ABI1, ABI2, ABR, ABTB3, ACAN, ACKR4, ACP3, ACSL4, ACSL6, ACTBL2, ACTN1, ACTN4, ACTR2, ACTR3, ACVR2B, ACYP1, ACYP2, ADAM10, ADAM12, ADAM23, ADAM28, ADAMTS19, ADAMTS5, ADAMTS6, ADAMTSL3, ADCYAP1, ADD3, ADGRL3, ADNP, AFF1, AFF4, AGFG1, AGGF1, AGL, AGPAT5, AHDC1, AHI1, AHR, AIMP1, AK4, AK7, AK9, AKAP6, AKT1, ALDOB, ALG10, ALG9, AMD1, AMZ1, ANGEL2, ANGPT1, ANKRA2, ANKRD12, ANKRD28, ANKRD34B, ANKRD44, ANKRD7, ANLN, ANOS1, ANTXR1, ANTXR2, ANXA1, APAF1, APBA1, APC, APCDD1, APELA, APOBEC4, ARAF, ARB2A, ARFGEF2, ARFGEF3, ARHGAP23, ARHGAP28, ARHGAP5, ARHGEF38, ARHGEF40, ARHGEF7, ARK2C, ARL15, ARMCX5, ARMH4, ASB5, ASCC3, ASCL1, ASF1A, ASGR2, ASTN2, ATAD1, ATAD2, ATAD2B, ATF2, ATF7, ATG4C, ATM, ATMIN, ATP1A1, ATP2B2, ATP5IF1, ATP8B2, ATXN1, ATXN7, AVPR1A, B3GNT5, BBX, BCL11B, BCLAF1, BCLAF3, BEND4, BHLHE40, BICC1, BICD2, BIRC3, BLOC1S6, BLTP1, BMP2, BMPR1B, BMPR2, BOD1L1, BOLA3, BPNT1, BRD10, BRWD1, BRWD3, BSDC1, BTBD7, BTBD9, BTG1, BTNL3, BUB3, C10orf90, C11orf58, C11orf87, C14orf132, C18orf63, C1orf105, C1orf141, C1orf21, C3orf70, C4orf33, C5orf24, C5orf47, C8orf33, CA12, CA2, CAAP1, CACNB4, CADM2, CALCRL, CALD1, CAMSAP2, CAND1, CAPS2, CAPZA2, CATSPERT, CAV2, CBL, CBX4, CCDC126, CCDC148, CCDC179, CCDC18, CCDC191, CCDC34, CCDC39, CCDC47, CCDC50, CCDC91, CCL11, CCL2, CCL22, CCL28, CCL8, CCND1, CCNE2, CCSER1, CD109, CDC14A, CDC40, CDC42BPB, CDC50A, CDC73, CDH17, CDH19, CDK1, CDK20, CDK6, CDS1, CDYL2, CEBPB, CEBPG, CELF4, CEMIP, CEP350, CEP85L, CERS3, CETN1, CFAP418, CFLAR, CGNL1, CHCHD3, CHD7, CHIC1, CHM, CIAO1, CIAO2A, CILK1, CLCN5, CLEC12B, CLEC2D, CLU, CLVS2, CNKSR2, CNOT8, CNTLN, CNTN1, CNTN4, COA1, COA5, COA8, COBLL1, COL11A1, COL24A1, COL4A1, COL4A3, COMMD6, COMMD8, COPS2, COX15, CPAP, CPEB3, CPEB4, CR1, CRB1, CREB5, CRIM1, CRISPLD1, CRTC2, CSGALNACT2, CSMD3, CSTF2, CTDNEP1, CTDSPL2, CTNNA3, CWC27, CXADR, CXCL5, CYB5A, CYBRD1, CYCS, CYP24A1, CYP26A1, CYP26B1, CYP4V2, CYYR1, DACH1, DAPP1, DBR1, DCAF10, DCAF12L1, DCAF6, DCDC2, DCP2, DCUN1D1, DCUN1D5, DEDD, DENND1B, DENND2C, DENND4A, DEPDC1, DESI1, DIPK2A, DIS3, DISC1, DIXDC1, DKK2, DLG2, DLG3, DLGAP1, DMAC2L, DMGDH, DMXL1, DNAAF4, DNAJB14, DNAJC22, DNAJC25, DNAJC6, DOCK1, DOK6, DORIP1, DPH6, DPP8, DPY19L1, DPY19L4, DSEL, DSG2, DSG3, DSN1, DSTYK, DTNA, DUSP19, DUSP6, DUSP8, DYNC2H1, DYNLT3, DYRK3, DZIP1L, EBAG9, EDAR, EDEM1, EDEM3, EDIL3, EEA1, EFHC2, EGFL6, EIF2A, EIF2AK4, EIF2S2, EIF3A, EIF4E, EIF5A2, ELAPOR2, ELAVL4, ELOC, ELOVL6, ELOVL7, EN1, EN2, ENSA, EP300, EPAS1, EPB41L2, EPDR1, EPGN, EPHA3, EPHA4, EPHA7, EPHA8, ERBIN, ESCO2, ESYT2, ETNK1, ETS2, ETV5, EXOC5, EXOC7, EYS, FABP2, FABP7, FAF2, FAM131B, FAM135A, FAM13C, FAM161A, FAM169A, FAM174A, FAM222B, FAM241A, FAM47E-STBD1, FAS, FAT4, FBXL3, FBXL5, FBXO22, FBXO30, FBXO36, FBXO4, FBXO42, FBXO43, FCAMR, FCRL1, FDXACB1, FECH, FEZF1, FGD6, FGF12, FGF18, FGF5, FGFR2, FHAD1, FHL1, FKBP14, FLG2, FLT1, FMO2, FMO5, FNBP1L, FNIP1, FOSB, FOXD2, FOXD3, FOXG1, FOXM1, FOXN3, FPR3, FREM1, FRG2, FRMD3, FRMD4A, FRMPD4, FSD1L, FUT9, FZD3, FZD5, G2E3, GABARAPL2, GABPA, GABRA1, GABRA4, GABRG1, GABRG2, GADD45A, GAS7, GATA3, GBX2, GCLM, GCNA, GCSAML, GDA, GDAP2, GFM2, GFPT1, GK, GK5, GLG1, GLO1, GNB2, GNG12, GNPDA2, GNPNAT1, GNRHR, GOLGA3, GOLGA6C, GOLGA6L10, GOLGA6L4, GOLGA6L9, GOLGA8A, GOLGA8B, GOLGA8H, GOLGA8J, GOLGA8K, GOLGA8M, GON4L, GOSR1, GPANK1, GPN3, GPR161, GPR65, GRAMD1B, GRAMD1C, GSK3B, GTF2A1, GTF3C3, GTF3C4, GTPBP1, GTPBP10, GUCY1A2, GULP1, GVQW3, GYPA, H1-0, HAO2, HAPLN1, HAPSTR1, HCFC1, HCN1, HDAC9, HECTD1, HECTD2, HECTD4, HELLS, HERC2, HES1, HGF, HIBADH, HIVEP2, HLTF, HMGN5, HMMR, HNMT, HOMER1, HOOK1, HOOK3, HORMAD1, HOXA1, HOXA10, HOXA11, HR, HS2ST1, HSBP1, HSDL2, HSPA4, HSPH1, HTR1B, HTR2A, HTR2C, HUNK, HYAL4, HYDIN, IDE, IDS, IFIT5, IFNA2, IFRD1, IFT56, IFT81, IGFBP3, IGFBP7, IKZF2, IL10, IL15, IL18R1, IL20RA, IL22, IL7R, ING1, INHBB, INSIG2, IPO7, IPO9, IQCK, IQSEC1, IQSEC2, IRAK1BP1, IRF2BP2, IRS2, ITGA2, ITGB8, ITIH5, JAK2, JAM2, JMY, KANSL1L, KAT6A, KCNC2, KCNV1, KCTD20, KDM5D, KDM7A, KDSR, KERA, KHDC4, KIAA0408, KIAA1143, KIF13A, KIF1B, KIF20A, KIF2A, KIFBP, KIN, KIRREL1, KLF8, KLHDC1, KLHL11, KLHL14, KLHL18, KLHL28, KLHL29, KLHL5, KMT2C, KRCC1, LARP1, LARP4B, LATS1, LCA5, LCOR, LDLRAD4, LEMD3, LEPR, LHFPL5, LIN28B, LIN54, LIN7C, LIN9, LMAN1, LMBRD1, LNPK, LONRF2, LOXL2, LPAR1, LPGAT1, LPL, LPP, LRP12, LRP1B, LRP6, LRRC40, LRRC58, LRRC8B, LRRC8C, LRRN1, LRRTM3, LSAMP, LSM8, LTBP1, LTV1, LUZP2, MACC1, MAD2L1BP, MAP2, MAP2K4, MAP2K6, MAP3K19, MAP3K2, MAP3K20, MAP4K3, MAP9, MAPK6, MARS2, MATCAP1, MBLAC2, MBNL1, MBNL2, MBNL3, MCFD2, MCIDAS, MCM8, MCTP2, MDGA2, ME1, MECP2, MED12L, MED13, MED21, MED23, MED6, MEF2D, MEI4, MEOX2, MEP1B, METRNL, METTL21A, MEX3B, MEX3C, MFAP3L, MGAT4A, MIA2, MIB1, MICB, MICU1, MICU3, MID2, MINDY2, MINPP1, MIPOL1, MIS18A, MISO1, MKX, MLX, MME, MMP14, MMP16, MMP8, MMRN1, MOCS3, MON2, MORC3, MORN4, MOSPD1, MOSPD2, MPP7, MPPED2, MPZL2, MREG, MRPL42, MS4A4A, MSH4, MSI2, MSTN, MSX1, MTERF2, MTMR9, MTR, MTREX, MUC17, MYF5, MYLIP, MYLK, MYO16, MYO5A, MYO5B, MYO5C, MYOZ2, MYT1L, MYZAP, MZT1, N4BP2, NBPF1, NBPF12, NBPF3, NCK1, NCOA1, NCOA6, NCOA7, NCOR1, NCR3LG1, NDUFA5, NDUFAF5, NEDD4L, NEDD9, NEGR1, NEO1, NETO1, NEUROD1, NEUROG2, NEXMIF, NF1, NFIL3, NFIX, NFYB, NGLY1, NHLRC2, NIBAN1, NIP7, NIPAL1, NIPBL, NKX2-2, NLN, NLRP11, NME5, NMT1, NMUR2, NOC3L, NOL3, NOTCH2, NOVA1, NPAS2, NPTX2, NR2F1, NR2F2, NR3C1, NR4A3, NRDE2, NRG2, NRK, NRN1, NRP2, NSUN3, NT5DC1, NTF3, NTRK2, NUAK1, NUBPL, NUDT11, NUMB, NUMBL, NUP160, NUP35, NUP98, NUS1, NWD1, OCRL, ODR4, OLFM3, ONECUT2, OPRM1, OR2C3, OR51E2, OR7A5, OSBP, OSBPL3, OSBPL8, OSTF1, OTUD6B, OXR1, PABIR3, PABPC1, PAFAH2, PAK5, PALM2AKAP2, PAPPA, PAPSS1, PAQR3, PARD6B, PARP15, PARP8, PARP9, PATE1, PCDH10, PCDH11X, PCDH11Y, PCDH7, PCDHB15, PCDHGA11, PCF11, PCGF5, PCLO, PCNX1, PCSK5, PDC, PDCD1, PDE10A, PDE12, PDE3A, PDE4B, PDE4C, PDE4D, PDE7B, PDE8B, PDLIM5, PDP2, PDS5B, PDZD2, PEAR1, PELI1, PEX13, PEX2, PF4V1, PFKFB2, PGAP1, PGGT1B, PGM3, PHACTR2, PHACTR3, PHIP, PID1, PIGW, PIK3C2A, PIP4K2A, PITX2, PKD1L2, PKNOX1, PLA2G4A, PLAC8, PLAG1, PLD5, PLN, PLPP3, PLPPR4, PLSCR1, PLSCR5, PLXDC2, PMP2, PMPCB, PNLIPRP3, PNPT1, PNRC1, POFUT4, POLK, POLQ, POLR1B, POLR3G, POMP, POU2F1, PPARGC1A, PPAT, PPIL3, PPM1A, PPM1B, PPM1H, PPM1K, PPP1R2, PPP1R3F, PPP2R3A, PPP4R3B, PPP6R1, PRDM1, PRDM11, PRDM5, PREX2, PRG4, PRH2, PRKAA1, PRKAB2, PRKACB, PRKCD, PRKG1, PRMT3, PRMT6, PRPF18, PRR16, PRRC1, PRRG1, PRSS35, PSD3, PSMB2, PSMC3IP, PSMF1, PTER, PTGER3, PTGFR, PTGS2, PTPN12, PTPN14, PTPN20, PTPN4, PTPRC, PTPRN2, PUM2, PWWP3B, RAB10, RAB12, RAB22A, RAB38, RAB3B, RAB3GAP2, RAB3IP, RAB8B, RABEP1, RAC1, RAD18, RAD51AP2, RAD51B, RAG2, RAI1, RALA, RALGDS, RALGPS2, RANBP6, RANBP9, RAP1B, RASA2, RASGRF1, RASSF6, RAVER2, RBM12, RBM26, RBM27, RBM41, RBPJ, RBSN, RC3H1, RC3H2, RCBTB2, RDH14, RDX, RELCH, RER1, REST, RFK, RFWD3, RFX3, RFX4, RFX7, RGS1, RGS14, RGS21, RGS4, RGS5, RGS7BP, RHBDD1, RHOQ, RHOU, RIC1, RICTOR, RIGI, RIMBP2, RMND5A, RNF14, RNF141, RNF170, RNF180, RNF213, RNF214, RNF217, RNF38, RNF44, RNLS, RORA, RORB, RPAIN, RPE65, RPL34, RPRD1A, RPRD2, RPS6KA6, RREB1, RRP15, RSF1, RTKN2, RTL9, SACK1B, SAXO2, SC5D, SCAI, SCD5, SCML1, SCN1A, SCN1B, SCN2B, SCN5A, SCRN3, SDR16C5, SEC23B, SEC63, SEL1L, SELE, SEMA3D, SEMA5A, SEPSECS, SETBP1, SEZ6L, SFR1, SGPP1, SGTB, SH2D1A, SH3BGRL2, SH3TC2, SHANK2, SHANK3, SHFL, SHISA6, SHPRH, SIK3, SIKE1, SLAIN2, SLC10A7, SLC15A2, SLC15A4, SLC22A10, SLC24A2, SLC25A31, SLC25A33, SLC25A46, SLC26A2, SLC2A12, SLC2A2, SLC30A4, SLC30A5, SLC35A3, SLC35B3, SLC35D3, SLC35D4, SLC35E1, SLC35F5, SLC39A10, SLC4A8, SLC5A12, SLC6A15, SLC7A11, SLCO1B3, SLIT3, SLITRK1, SLMAP, SMAD2, SMAD6, SMAD9, SMARCAD1, SMCO3, SMKR1, SNCA, SNTG1, SNX17, SNX18, SNX4, SOCS4, SON, SORD, SOS1, SOX1, SP1, SP3, SP4, SP5, SPART, SPC25, SPDYE1, SPICE1, SPIN1, SPO11, SPOPL, SPRY2, SPTLC1, SPX, SREK1IP1, SRP68, SRPK2, SRSF10, SRSF2, SRSF5, SRSF7, SSR3, SSX2IP, ST3GAL5, ST8SIA4, STARD13, STBD1, STEAP2, STEAP4, STK17B, STK32C, STK38L, STK4, STMN2, STON1, STRIP2, STUM, STX17, STXBP5, STYX, SUCNR1, SUMO4, SUPT4H1, SWT1, SYBU, SYNE1, SYNE2, SYNJ2BP, SYT1, SYT14, SYT16, TACC1, TAF4B, TAF5L, TAFA2, TBC1D15, TBC1D19, TBC1D23, TBC1D26, TBC1D9, TBX3, TBX4, TC2N, TCAIM, TCERG1, TCF12, TCF24, TEAD3, TENM1, TENT2, TENT4B, TET2, TET3, TEX12, TFDP1, TFEC, TGFA, THAP1, THAP6, THUMPD3, TIGD4, TLCD4, TLE4, TM4SF19, TM9SF2, TMA16, TMC7, TMED4, TMED5, TMEM100, TMEM106B, TMEM108, TMEM117, TMEM123, TMEM132B, TMEM161B, TMEM167B, TMEM168, TMEM181, TMEM185A, TMEM192, TMEM196, TMEM207, TMEM236, TMEM245, TMEM26, TMEM267, TMEM33, TMEM38B, TMEM41B, TMEM74, TMOD2, TMPRSS11B, TMTC1, TNFAIP3, TNFSF13B, TNFSF15, TNKS2, TNPO1, TNRC6A, TNRC6B, TOR1AIP1, TOR1AIP2, TOX, TP53BP2, TPD52L2, TPRG1, TRA2A, TRABD2A, TRAPPC8, TRIM36, TRIM55, TRIM59, TRIM68, TRIOBP, TRPC5OS, TRPM3, TRPM6, TRPS1, TSC22D2, TSHR, TSNAX, TSPOAP1, TTC32, TTC39B, TTC8, TTLL7, TXLNB, TXNRD1, UBE2D1, UBE2E3, UBE2H, UBE2K, UBE2W, UBE3A, UFM1, UGCG, UHMK1, UNC13B, USF3, USP30, USP31, USP37, USP42, USP53, UST, UTP25, VAMP2, VAMP4, VEGFC, VGLL3, VNN1, VPS13C, VPS36, VSTM2A, WASHC4, WDFY3, WDR11, WDR20, WDR35, WDR37, WDR7, WDR72, WIPF3, WNT16, WNT3, WNT5A, WNT5B, WSB1, WWC2, WWTR1, XIRP2, XKR9, XRN1, YAF2, YME1L1, YOD1, YPEL1, YPEL2, YTHDF1, YTHDF3, ZBTB20, ZBTB34, ZBTB35, ZBTB38, ZBTB40, ZBTB41, ZBTB43, ZBTB46, ZBTB8B, ZC3H6, ZC3H8, ZCCHC14, ZCCHC24, ZCCHC4, ZCCHC9, ZCRB1, ZCWPW2, ZDHHC15, ZDHHC21, ZDHHC3, ZDHHC5, ZER1, ZFP36, ZFP37, ZFR, ZIC3, ZKSCAN2, ZMAT3, ZMYM1, ZNF16, ZNF175, ZNF185, ZNF189, ZNF225, ZNF236, ZNF257, ZNF26, ZNF268, ZNF280D, ZNF281, ZNF337, ZNF345, ZNF365, ZNF382, ZNF423, ZNF471, ZNF493, ZNF510, ZNF516, ZNF519, ZNF527, ZNF546, ZNF558, ZNF568, ZNF585A, ZNF587B, ZNF592, ZNF595, ZNF615, ZNF621, ZNF655, ZNF674, ZNF678, ZNF680, ZNF699, ZNF704, ZNF708, ZNF710, ZNF711, ZNF780B, ZNF81, ZNRF2, ZPLD1, ZSCAN25, ZSWIM6, ZWINT
Column: 12967_2024_5876_MOESM4_ESM.xlsx-hsa-miR-374a-5p-hsa-miR-374a-5p; 12967_2024_5876_MOESM7_ESM.xlsx-hsa-miR-374a-5p-hsa-miR-374a-5p

Genes (1176): AAK1, ABAT, ABCA5, ABCA8, ABCC5, ABCC9, ABCD3, ABHD5, ABI1, ABI2, ABR, ABTB3, ACAN, ACP3, ACSL4, ACSL6, ACTBL2, ACTN1, ACTN4, ACTR2, ACTR3, ACVR2B, ACYP1, ACYP2, ADAM10, ADAM12, ADAM28, ADAMTS19, ADAMTS5, ADAMTS6, ADAMTSL3, ADCYAP1, ADD3, ADNP, AFF1, AFF4, AGFG1, AGGF1, AGL, AGPAT5, AHDC1, AHI1, AHR, AIMP1, AK7, AK9, AKAP6, AKT1, ALDOB, ALG9, AMD1, ANGEL2, ANGPT1, ANKRA2, ANKRD12, ANKRD28, ANKRD34B, ANKRD44, ANKRD7, ANLN, ANTXR1, ANTXR2, ANXA1, APAF1, APBA1, APCDD1, APOBEC4, ARB2A, ARFGEF2, ARHGAP23, ARHGAP28, ARHGAP5, ARHGEF38, ARHGEF40, ARHGEF7, ARK2C, ARL15, ARMCX5, ASB5, ASCC3, ASCL1, ASF1A, ASGR2, ASTN2, ATAD1, ATAD2, ATAD2B, ATF7, ATG4C, ATM, ATMIN, ATP8B2, ATXN1, ATXN7, AVPR1A, B3GNT5, BBX, BCL11B, BCLAF1, BEND4, BICC1, BICD2, BIRC3, BLOC1S6, BMP2, BMPR1B, BMPR2, BOD1L1, BOLA3, BPNT1, BRD10, BRWD1, BRWD3, BSDC1, BTBD7, BTBD9, BTG1, BTNL3, BUB3, C10orf90, C11orf58, C11orf87, C14orf132, C18orf63, C1orf105, C1orf141, C1orf21, C3orf70, C4orf33, C5orf24, C5orf47, C8orf33, CA12, CA2, CACNB4, CADM2, CALCRL, CALD1, CAND1, CAPS2, CAPZA2, CAV2, CBL, CBX4, CCDC126, CCDC148, CCDC179, CCDC18, CCDC34, CCDC39, CCDC47, CCDC50, CCDC91, CCL11, CCL2, CCL22, CCL28, CCL8, CCND1, CCNE2, CCSER1, CD109, CDC14A, CDC40, CDC42BPB, CDC50A, CDC73, CDH17, CDH19, CDK6, CDYL2, CEBPB, CEBPG, CEP350, CERS3, CFAP418, CFLAR, CGNL1, CHCHD3, CHD7, CHIC1, CIAO1, CILK1, CLCN5, CLEC12B, CLEC2D, CLU, CLVS2, CNKSR2, CNOT8, CNTLN, CNTN1, CNTN4, COA8, COBLL1, COL11A1, COL24A1, COL4A1, COL4A3, COMMD6, COMMD8, COPS2, COX15, CPAP, CPEB3, CPEB4, CR1, CRB1, CREB5, CRIM1, CRISPLD1, CRTC2, CSGALNACT2, CSMD3, CSTF2, CTDNEP1, CTDSPL2, CTNNA3, CWC27, CXADR, CXCL5, CYB5A, CYBRD1, CYCS, CYP24A1, CYP26A1, CYP26B1, CYP4V2, CYYR1, DACH1, DAPP1, DBR1, DCAF10, DCAF12L1, DCAF6, DCDC2, DCP2, DCUN1D1, DCUN1D5, DEDD, DENND1B, DENND2C, DENND4A, DEPDC1, DIS3, DISC1, DIXDC1, DKK2, DLGAP1, DMGDH, DMXL1, DNAJB14, DNAJC22, DNAJC25, DNAJC6, DOCK1, DOK6, DORIP1, DPP8, DPY19L1, DPY19L4, DSEL, DSG2, DSG3, DSN1, DSTYK, DTNA, DUSP19, DUSP6, DUSP8, DYNC2H1, DYNLT3, DYRK3, DZIP1L, EBAG9, EDAR, EDEM1, EDEM3, EDIL3, EEA1, EFHC2, EGFL6, EIF2A, EIF2AK4, EIF2S2, EIF3A, EIF4E, EIF5A2, ELAPOR2, ELAVL4, ELOVL6, ELOVL7, EN1, EN2, ENSA, EP300, EPAS1, EPB41L2, EPDR1, EPGN, EPHA3, EPHA4, EPHA7, EPHA8, ESCO2, ESYT2, ETNK1, ETS2, ETV5, EXOC5, EXOC7, EYS, FABP2, FABP7, FAF2, FAM131B, FAM135A, FAM13C, FAM161A, FAM169A, FAM174A, FAM47E-STBD1, FAT4, FBXL3, FBXL5, FBXO22, FBXO30, FBXO36, FBXO4, FBXO42, FBXO43, FCAMR, FCRL1, FDXACB1, FECH, FEZF1, FGD6, FGF12, FGF18, FGF5, FGFR2, FHAD1, FKBP14, FLG2, FLT1, FMO5, FNBP1L, FNIP1, FOSB, FOXD2, FOXD3, FOXG1, FOXM1, FOXN3, FPR3, FREM1, FRG2, FRMD3, FRMD4A, FRMPD4, FSD1L, FUT9, FZD5, G2E3, GABARAPL2, GABPA, GABRA1, GABRA4, GABRG1, GABRG2, GADD45A, GAS7, GATA3, GBX2, GCLM, GDA, GDAP2, GFPT1, GK, GK5, GLG1, GLO1, GNB2, GNG12, GNPDA2, GNPNAT1, GNRHR, GOLGA3, GOLGA6C, GOLGA6L10, GOLGA6L4, GOLGA6L9, GOLGA8A, GOLGA8B, GOLGA8H, GOLGA8J, GOLGA8K, GOLGA8M, GON4L, GOSR1, GPN3, GPR161, GPR65, GRAMD1B, GRAMD1C, GSK3B, GTF2A1, GTF3C3, GTF3C4, GTPBP1, GUCY1A2, GULP1, GYPA, H1-0, HAO2, HAPLN1, HAPSTR1, HCFC1, HCN1, HDAC9, HECTD1, HECTD2, HELLS, HERC2, HIBADH, HIVEP2, HLTF, HMGN5, HMMR, HNMT, HOMER1, HOOK1, HOOK3, HORMAD1, HOXA1, HOXA10, HOXA11, HR, HS2ST1, HSBP1, HSDL2, HSPA4, HSPH1, HTR2A, HTR2C, HUNK, HYAL4, HYDIN, IDE, IDS, IFIT5, IFNA2, IFRD1, IFT56, IFT81, IGFBP3, IGFBP7, IKZF2, IL10, IL15, IL18R1, IL20RA, IL22, IL7R, ING1, INHBB, INSIG2, IPO7, IPO9, IQCK, IQSEC1, IQSEC2, IRAK1BP1, IRF2BP2, IRS2, ITGA2, ITGB8, ITIH5, JAK2, JAM2, JMY, KAT6A, KCNC2, KCNV1, KCTD20, KDSR, KERA, KIAA0408, KIAA1143, KIF13A, KIF1B, KIF20A, KIF2A, KIN, KLF8, KLHDC1, KLHL11, KLHL14, KLHL18, KLHL28, KLHL29, KLHL5, KRCC1, LARP1, LARP4B, LATS1, LEMD3, LHFPL5, LIN28B, LIN7C, LIN9, LMAN1, LMBRD1, LONRF2, LOXL2, LPGAT1, LPL, LPP, LRP12, LRP1B, LRP6, LRRC40, LRRC58, LRRC8B, LRRC8C, LRRN1, LRRTM3, LSAMP, LSM8, LTBP1, LTV1, LUZP2, MACC1, MAD2L1BP, MAP2K4, MAP2K6, MAP3K19, MAP3K2, MAP4K3, MAP9, MAPK6, MARS2, MATCAP1, MBNL1, MBNL2, MBNL3, MCFD2, MCIDAS, MCM8, MCTP2, MDGA2, MECP2, MED12L, MED13, MED21, MED23, MED6, MEF2D, MEOX2, MEP1B, METRNL, MEX3B, MEX3C, MFAP3L, MGAT4A, MIB1, MICB, MID2, MINPP1, MIPOL1, MISO1, MKX, MLX, MMP14, MMP16, MMP8, MMRN1, MOCS3, MON2, MORC3, MORN4, MOSPD1, MOSPD2, MPP7, MPPED2, MPZL2, MREG, MRPL42, MS4A4A, MSH4, MSI2, MSTN, MSX1, MTMR9, MTR, MUC17, MYF5, MYLIP, MYLK, MYO16, MYO5A, MYO5B, MYO5C, MYOZ2, MYT1L, N4BP2, NBPF1, NBPF12, NBPF3, NCK1, NCOA1, NCOA6, NCOA7, NCOR1, NCR3LG1, NDUFA5, NEDD4L, NEDD9, NEGR1, NEO1, NETO1, NEUROD1, NEUROG2, NF1, NFIL3, NFIX, NFYB, NGLY1, NHLRC2, NIBAN1, NIP7, NIPAL1, NIPBL, NKX2-2, NLN, NLRP11, NME5, NMT1, NMUR2, NOC3L, NOL3, NOTCH2, NOVA1, NPAS2, NPTX2, NR2F2, NR3C1, NR4A3, NRG2, NRK, NRN1, NRP2, NSUN3, NT5DC1, NTF3, NTRK2, NUAK1, NUBPL, NUDT11, NUMB, NUMBL, NUP160, NUP35, NUP98, NUS1, NWD1, OCRL, OLFM3, ONECUT2, OPRM1, OR2C3, OR51E2, OR7A5, OSBP, OSBPL3, OSBPL8, OSTF1, OTUD6B, OXR1, PABIR3, PABPC1, PAFAH2, PALM2AKAP2, PAPPA, PAPSS1, PAQR3, PARD6B, PARP15, PARP8, PARP9, PCDH10, PCDH11X, PCDH11Y, PCDH7, PCDHB15, PCDHGA11, PCF11, PCGF5, PCLO, PCSK5, PDCD1, PDE10A, PDE12, PDE3A, PDE4B, PDE4C, PDE4D, PDE7B, PDE8B, PDLIM5, PDP2, PDS5B, PDZD2, PEAR1, PELI1, PEX13, PEX2, PF4V1, PFKFB2, PGAP1, PGGT1B, PGM3, PHACTR2, PHACTR3, PHIP, PID1, PIGW, PIK3C2A, PIP4K2A, PITX2, PKD1L2, PKNOX1, PLA2G4A, PLAC8, PLAG1, PLD5, PLN, PLSCR1, PLSCR5, PLXDC2, PMP2, PMPCB, PNLIPRP3, PNPT1, PNRC1, POFUT4, POLK, POLQ, POLR1B, POLR3G, POMP, POU2F1, PPARGC1A, PPIL3, PPM1A, PPM1B, PPM1H, PPM1K, PPP1R2, PPP1R3F, PPP2R3A, PPP6R1, PRDM1, PRDM5, PREX2, PRH2, PRKAA1, PRKAB2, PRKACB, PRKCD, PRKG1, PRMT3, PRMT6, PRPF18, PRR16, PRRC1, PRRG1, PRSS35, PSD3, PSMB2, PSMC3IP, PSMF1, PTER, PTGER3, PTGFR, PTGS2, PTPN12, PTPN14, PTPN4, PTPRC, PTPRN2, PUM2, RAB10, RAB12, RAB22A, RAB38, RAB3B, RAB3GAP2, RAB3IP, RAB8B, RABEP1, RAC1, RAD18, RAD51AP2, RAD51B, RAG2, RAI1, RALA, RALGDS, RALGPS2, RANBP6, RANBP9, RAP1B, RASA2, RASGRF1, RASSF6, RAVER2, RBM12, RBM26, RBM27, RBM41, RBPJ, RC3H1, RC3H2, RCBTB2, RDH14, RDX, RER1, REST, RFK, RFWD3, RFX3, RFX4, RFX7, RGS1, RGS14, RGS21, RGS4, RGS5, RGS7BP, RHBDD1, RHOQ, RHOU, RICTOR, RIGI, RIMBP2, RMND5A, RNF14, RNF141, RNF170, RNF180, RNF214, RNF217, RNF38, RNF44, RORA, RORB, RPAIN, RPE65, RPL34, RPRD1A, RPRD2, RPS6KA6, RREB1, RRP15, RSF1, RTKN2, SACK1B, SC5D, SCAI, SCD5, SCML1, SCN1A, SCN2B, SCN5A, SCRN3, SEC23B, SEC63, SEL1L, SELE, SEMA3D, SEMA5A, SEPSECS, SETBP1, SEZ6L, SGPP1, SGTB, SH2D1A, SH3BGRL2, SH3TC2, SHANK2, SHANK3, SHFL, SHPRH, SLAIN2, SLC10A7, SLC15A2, SLC15A4, SLC22A10, SLC25A31, SLC25A33, SLC25A46, SLC26A2, SLC2A12, SLC2A2, SLC30A4, SLC30A5, SLC35A3, SLC35B3, SLC35D3, SLC35E1, SLC35F5, SLC39A10, SLC4A8, SLC5A12, SLC6A15, SLC7A11, SLCO1B3, SLIT3, SLITRK1, SLMAP, SMAD2, SMAD6, SMAD9, SMARCAD1, SMKR1, SNCA, SNTG1, SNX17, SNX18, SNX4, SOCS4, SON, SORD, SOS1, SOX1, SP3, SP4, SP5, SPC25, SPDYE1, SPIN1, SPO11, SPOPL, SPRY2, SPTLC1, SRP68, SRPK2, SSR3, SSX2IP, ST3GAL5, ST8SIA4, STARD13, STBD1, STEAP2, STEAP4, STK17B, STK38L, STK4, STMN2, STON1, STX17, STXBP5, STYX, SUCNR1, SUMO4, SUPT4H1, SYNE2, SYNJ2BP, SYT1, SYT14, SYT16, TACC1, TAF4B, TAF5L, TBC1D15, TBC1D19, TBC1D23, TBC1D26, TBC1D9, TBX3, TBX4, TC2N, TCERG1, TCF12, TCF24, TEAD3, TET2, TET3, TEX12, TFDP1, TFEC, TGFA, THAP1, THAP6, THUMPD3, TIGD4, TLE4, TM4SF19, TM9SF2, TMC7, TMED4, TMED5, TMEM100, TMEM106B, TMEM108, TMEM117, TMEM123, TMEM132B, TMEM161B, TMEM167B, TMEM168, TMEM181, TMEM185A, TMEM192, TMEM196, TMEM207, TMEM26, TMEM33, TMEM38B, TMEM41B, TMEM74, TMOD2, TMPRSS11B, TMTC1, TNFAIP3, TNFSF13B, TNFSF15, TNKS2, TNPO1, TNRC6A, TNRC6B, TOR1AIP1, TOR1AIP2, TOX, TP53BP2, TPD52L2, TPRG1, TRA2A, TRIM36, TRIM55, TRIM59, TRIM68, TRIOBP, TRPM3, TRPM6, TRPS1, TSC22D2, TSHR, TSNAX, TTC32, TTC39B, TTC8, TTLL7, TXLNB, TXNRD1, UBE2D1, UBE2E3, UBE2H, UBE2W, UBE3A, UFM1, UGCG, UHMK1, UNC13B, USP30, USP37, USP42, USP53, UST, VAMP2, VAMP4, VEGFC, VGLL3, VNN1, VPS13C, VPS36, VSTM2A, WDFY3, WDR20, WDR35, WDR37, WDR7, WDR72, WIPF3, WNT16, WNT3, WNT5A, WNT5B, WSB1, WWC2, WWTR1, XIRP2, XKR9, XRN1, YAF2, YME1L1, YOD1, YPEL1, YPEL2, YTHDF1, YTHDF3, ZBTB20, ZBTB34, ZBTB35, ZBTB38, ZBTB40, ZBTB41, ZBTB43, ZBTB46, ZBTB8B, ZC3H6, ZC3H8, ZCCHC14, ZCCHC24, ZCCHC4, ZCCHC9, ZCRB1, ZCWPW2, ZDHHC15, ZDHHC21, ZDHHC3, ZDHHC5, ZER1, ZFP36, ZFP37, ZFR, ZIC3, ZKSCAN2, ZMAT3, ZMYM1, ZNF16, ZNF175, ZNF185, ZNF189, ZNF225, ZNF236, ZNF257, ZNF26, ZNF268, ZNF281, ZNF337, ZNF345, ZNF365, ZNF382, ZNF423, ZNF471, ZNF493, ZNF510, ZNF516, ZNF519, ZNF527, ZNF546, ZNF558, ZNF568, ZNF585A, ZNF587B, ZNF592, ZNF595, ZNF615, ZNF621, ZNF655, ZNF674, ZNF678, ZNF680, ZNF699, ZNF704, ZNF708, ZNF710, ZNF711, ZNF780B, ZNF81, ZNRF2, ZPLD1, ZSWIM6, ZWINT
Column: 12967_2024_5876_MOESM4_ESM.xlsx-hsa-miR-374a-5p-Unnamed_7; 12967_2024_5876_MOESM7_ESM.xlsx-hsa-miR-374a-5p-Unnamed_8

Paper: PMC11577717 (part 1 of 12)
